Paper: PMC4191988
Gene lists read by software from the paper's tables and supplementary files (Rummagene). Names were converted to human gene symbols, whatever the organism studied; row order is not kept.

Column: NIHMS608864-supplement-6.xlsx-Sheet1-Unnamed_1
Genes (144): PEA15, HSPA5, ANP32E, SELENOS, HEPN1, CENPF, TMEM258, ARPC5, KIFAP3, UBE2T, IFITM3, SNRPN, ECH1, GNG3, TOP2A, TFAP2C, CDK1, NDUFV1, CKS1B, DYNLT2B, FOS, ZIC2, SEMA3C, FAM107A, ZBTB18, KNSTRN, NFIA, PTN, LIMCH1, MEF2C, ITGB8, MTSS1, PHACTR3, RTN1, PON2, BCAN, KPNA2, MAPT, FOSB, ATP1A2, SLA, STXBP1, NPY, TOMM5, VIM, F3, LIX1, DLK1, CAMKV, GNG5, ENO1, CDC20, ETNK1, NUSAP1, ANXA2, GAP43, ATP6V1G2, MN1, NEDD9, CDO1, UBE2C, FBXO32, GRIA2, CCNB2, SNAP25, PPP2R2B, BIRC5, STON2, PRDX6, SHTN1, JUN, FDPS, NDUFS4, MOXD1, RPL21, NNAT, CXADR, STMN2, GATM, SHISA2, SCG5, PSAP, LTBP1, TMX1, SPARC, OSTC, CCNB1, BCL11A, PEG3, TAGLN2, CSRP2, AURKB, SEC11C, CDK5R1, FGF12, CKS2, SNURF, TUBA1C, TWSG1, BLOC1S3, LDHA, PLCE1, DDAH1, DHRS3, FAM162A, BCAT1, SATB2, SLC1A3, CA12, MRPL51, ILK, MLLT11, RBFOX2, EIF1B, DDIT3, NUDCD2, DLG1, NREP, DUSP10, MRFAP1L1, DNAJB1, GPX3, HAUS1, HMGB2, TPX2, ADAM9, GPM6B, PTTG1, SLC38A1, BHLHE22, PLXNA4, ADGRV1, RPS4Y1, PDPN, TCIM, CLU, FAM110B, TSPAN7, SEMA6A, HOPX, EGR1, MDK, MAD2L1, SBDS

Column: NIHMS608864-supplement-6.xlsx-Sheet1-Unnamed_3
Genes (145): MDP1, EFNA5, HSPD1, COX8A, SSU72, BUB3, GPC3, CENPW, PPP2R5C, TAGLN3, GRIA1, TUBB4B, HSPH1, UQCC2, PPP3CA, GPM6A, CDKN3, DBI, PRDX3, TRIM59, CDH13, MPC1, RPS15A, AKAP12, TTC28, SNCA, ATP6V0D1, LIN7C, PAICS, COMT, PMP2, NUF2, STX12, ERH, YWHAB, CLASP2, H1-2, KLF6, UTP6, ALDOA, CCNG1, MRPS26, RRM2B, PPM1K, OAT, BLCAP, SAT1, SGCE, ATP6V1B2, GINS2, SCHIP1, DLG2, RDH11, NAA15, FABP5, CCDC167, PSMA2, GNG2, ODC1, DLGAP5, RPS27L, DNAJC3, DOK5, STAM2, EIF3M, WSB2, KIF3C, REEP5, SRI, SSR2, TSPAN6, SERINC1, DPYSL3, BRK1, PAIP2, CTNNA1, CLIC1, RASSF2, PPT1, TTC3, RAP1GDS1, STIP1, TPI1, COLGALT1, FABP7, IRF2BP2, RFTN2, SMC4, TSPAN3, MYL12A, SOX9, CRMP1, PRTFDC1, PRKAR2B, ATP1B2, MIF, CADM2, KIF22, EIF2S1, SEC61A1, PSMA6, PSMA3, ESD, PIAS1, ZFX, ARPP21, SPRY2, ASPM, MLC1, MLLT3, ZSCAN32, HSPA1B, DKK3, DAXX, EXOSC8, CELF2, NOL4L, ZWINT, VDAC3, CERS5, CCT5, GLUD1, SRR, B2M, PTPRZ1, NDUFA6, UROD, AIF1L, SLITRK2, LRRC7, HES1, ATP6V0B, ATAT1, CD24, CDCA7, GFAP, ADK, PPFIA2, CLIP3, WIPF3, JAM3, PKIA, CKAP2, DCX, NFIB

Column: NIHMS608864-supplement-6.xlsx-Sheet1-Unnamed_5
Genes (93): PSMA1, ARPC3, ZNF195, COMMD3, CCSER1, LAMTOR5, TMBIM6, PHPT1, MYT1L, PTPRD, ACOT7, KIF23, ZNF286A, GMNN, ATP6AP2, ARPC4, SYT11, PDIA6, CACUL1, FRZB, ID2, NEUROD6, AK1, C19orf53, NAV2, UQCRC1, ATOX1, GABRB3, MRPS24, ATP1B1, ATP5IF1, RRM1, UBL5, FARSB, C3orf70, GSTP1, ST6GAL2, EEF1B2, DYNLL1, WDR54, MYL12B, NDC80, BZW2, CD99, CIAO2A, IDI1, MIS18BP1, SPIN1, CENPE, EZR, PSMB3, SFRP1, PIP4K2B, SPCS1, YWHAH, ZFP36L1, PABPC1, PSME1, RPS2, CD63, CDCA3, KIF15, INA, EIF4E, HMMR, ATP5PD, PCNA, SYT1, GNAZ, CUTA, SCD, NCALD, BLVRA, NCAPG, STRAP, GATAD2B, ZNF451, SPTAN1, KIDINS220, CD200, SAE1, EIF3E, ATRAID, ACVR2A, COX6B1, TPM1, TECR, LSM3, ABLIM1, TIMM17A, ADCY1, ATP5MC3, BEX1

Column: NIHMS608864-supplement-6.xlsx-Sheet1-Unnamed_7
Genes (78): TMEM106C, ATP6V1A, HSBP1, POLR2L, NPTN, SMS, FANCD2, CSNK1A1, HMGA2, MRPL13, NDUFV2, AFF3, DEPDC1B, CKAP2L, NME1, HIGD2A, ASNS, PRELID3B, PAPSS1, SRM, LRRC40, ETFB, CNR1, H1-4, ANXA5, HACD3, SNRPA1, SPIRE1, SLC44A5, PBK, PIP4K2A, CAP1, PDCD4, TUBB2A, PSMA4, TMPO, GLO1, CNIH4, UBE2D3, YWHAG, PGAM1, MRPS21, TXNIP, DAD1, VKORC1, ECI2, ATP5MC2, PCMT1, DHX15, OTX2, ARPC2, CEP170, UBE2E3, NDUFB11, CDH11, IFT81, CCNB1IP1, ZNF512, PCNP, ZNF253, EEF1D, PPID, GUK1, MND1, KIF5C, SEPTIN3, BANF1, TRIM2, KIF20B, SLC39A10, CNIH1, PSMC6, SLC16A1, ZCRB1, TMEM60, ACP1, SCG2, CALU

Column: NIHMS608864-supplement-6.xlsx-Sheet1-Unnamed_9
Genes (21): NDUFB3, LSM5, NUP37, MEST, TLK1, SLC25A3, ENY2, NAE1, ELP2, DTYMK, ACTL6A, RAB13, SSBP1, PLK1, RFC4, AKR1B1, LSM4, TPT1, CDC123, TUBA1B, TCEAL9

Column: NIHMS608864-supplement-1.xlsx-Figure_3b-Figure_3b_Top_500_PCA_genes_explaining_variation_across_65_neural_cells_sequenced_at_low_coverage_by_MiSeq
Caption: similar across libraries, whereas empty negative control wells showed no appreciable sequence alignment (<1%) (**Supplementary Table 1**)
Genes (480): ADAM9, SLC16A1, ATP6AP2, SNCA, COX8A, DYNLL1, DDIT3, PEA15, LSM3, NDUFV1, DLK1, CDK5R1, SPRY2, GNG3, MPC1, ATP6V1B2, FAM107A, ECH1, ETNK1, TMEM60, SCHIP1, PPID, TSPAN3, SLA, ITGB8, REEP5, YWHAB, HSPH1, EZR, SELENOS, GNG2, CKS1B, ACOT7, DUSP10, NME1, NAA15, GPM6A, STON2, SNRPA1, PABPC1, H1-2, DLG1, PDIA6, STAM2, PSMA1, DNAJC3, MEF2C, PSME1, OAT, PSMA2, CDH11, ASNS, TAGLN3, GUK1, CCSER1, ATP1B2, ACP1, FGF12, PRELID3B, UQCC2, CDK1, ATP6V0B, ODC1, BLOC1S3, PTPRD, TPX2, ATP5IF1, ATP1A2, UTP6, ETFB, PDCD4, AFF3, EIF4E, ENY2, RAB13, PAIP2, SEMA3C, KIFAP3, ACTL6A, MRPS21, RASSF2, PON2, PRDX3, CXADR, GINS2, YWHAG, ZNF512, NUP37, OSTC, UBE2T, RDH11, COLGALT1, UBE2D3, STXBP1, SPTAN1, ACVR2A, HSPA5, ZCRB1, CCDC167, AIF1L, PRDX6, UBE2E3, ATP6V1G2, TOP2A, FAM110B, KIF5C, ANXA2, PSAP, DPYSL3, GPM6B, KIF3C, TLK1, PRTFDC1, VDAC3, DOK5, ATP5MC3, KIF20B, HES1, TCIM, INA, PPP3CA, TMX1, ALDOA, PTTG1, SMC4, COMT, NFIA, SPARC, BCAN, CKAP2L, MND1, ATP5MC2, AKAP12, DEPDC1B, SEC61A1, DHX15, LIN7C, SCD, SPIN1, PPFIA2, ZNF253, MOXD1, UQCRC1, TUBB2A, DNAJB1, CENPF, BHLHE22, FOSB, MTSS1, GLO1, LSM5, ZWINT, SRM, BCAT1, SEMA6A, VKORC1, MDK, TECR, UBL5, PSMA6, SNAP25, RAP1GDS1, UBE2C, TFAP2C, NDUFA6, CDCA3, PMP2, NNAT, TTC28, SATB2, CD24, GPX3, LIX1, FBXO32, C3orf70, DKK3, PAICS, PRKAR2B, IFT81, TIMM17A, GATAD2B, ATRAID, CDKN3, FARSB, DAD1, ABLIM1, GAP43, DLGAP5, LDHA, RPS15A, H1-4, LTBP1, CCT5, BCL11A, DBI, YWHAH, RFTN2, CLIP3, MRPL51, CA12, WSB2, AURKB, KIDINS220, PPP2R5C, SOX9, NDUFS4, WIPF3, GSTP1, TSPAN6, SLITRK2, ZFX, IRF2BP2, ADK, GNAZ, TUBA1B, EIF3E, SCG5, SBDS, EIF1B, ARPC2, MLC1, PEG3, CADM2, TXNIP, NUF2, PLXNA4, ARPC3, ST6GAL2, PCNP, PBK, LSM4, MRPS24, HSPA1B, C19orf53, NEUROD6, ZNF286A, OTX2, SPCS1, ANP32E, ATOX1, KLF6, NAV2, SNRPN, UROD, PTPRZ1, TMPO, KPNA2, CNR1, SERINC1, NDUFB11, MRFAP1L1, RPS2, NAE1, SLC44A5, EEF1B2, PHPT1, SYT11, TMEM106C, GRIA2, TOMM5, EXOSC8, PSMA3, PIAS1, PIP4K2B, EIF2S1, PSMC6, VIM, GMNN, IDI1, ECI2, BZW2, HMGA2, CLU, NUDCD2, NUSAP1, MLLT3, SNURF, GATM, MN1, IFITM3, DAXX, ERH, ZNF451, STMN2, POLR2L, CELF2, BUB3, CCNB1, SSR2, BRK1, NCALD, PCMT1, ARPC5, DHRS3, RPS4Y1, MYL12B, MDP1, FAM162A, KIF15, CAP1, SHISA2, KIF22, ILK, FOS, EFNA5, F3, B2M, PKIA, ZSCAN32, TRIM59, NCAPG, HIGD2A, SHTN1, COX6B1, CENPW, BLCAP, GABRB3, CNIH1, DYNLT2B, LRRC40, CSNK1A1, PSMA4, CLASP2, TUBB4B, TPM1, NFIB, MLLT11, KIF23, LRRC7, COMMD3, ZFP36L1, CKS2, PAPSS1, CERS5, PPP2R2B, FDPS, CACUL1, MAD2L1, SEC11C, PGAM1, NDUFV2, MIF, SLC39A10, MYL12A, TTC3, LAMTOR5, HMGB2, ID2, TSPAN7, ADCY1, CDO1, ARPP21, HSBP1, TPT1, RTN1, AKR1B1, TPI1, PCNA, CCNB2, PLK1, MAPT, CD200, TRIM2, FRZB, CD99, ATP6V1A, NPY, WDR54, CRMP1, ARPC4, HACD3, EGR1, CDCA7, RPL21, TUBA1C, JAM3, MIS18BP1, SYT1, EIF3M, CLIC1, MYT1L, SAE1, CALU, SFRP1, BLVRA, SSBP1, ESD, SLC38A1, PPM1K, SAT1, FANCD2, SLC1A3, CCNB1IP1, STX12, RRM1, HMMR, GPC3, ZIC2, NPTN, MEST, RRM2B, TAGLN2, NDUFB3, SGCE, SSU72, RPS27L, FABP5, NDC80, BANF1, ATP1B1, PHACTR3, PSMB3, ATAT1, SCG2, NEDD9, CUTA, HAUS1, ANXA5, CSRP2, CIAO2A, HOPX, ENO1, TWSG1, RFC4, GRIA1, STIP1, PDPN, TMBIM6, ATP5PD, SRR, RBFOX2, DDAH1, GLUD1, CKAP2, MRPS26, CEP170, SLC25A3, ZBTB18, ELP2, KNSTRN, ADGRV1, NREP, BIRC5, PTN, HSPD1, HEPN1, GNG5, PPT1, MRPL13, DTYMK, GFAP, BEX1, CAMKV, ZNF195, JUN, SMS, FABP7, STRAP, CNIH4, SPIRE1, NOL4L, CD63, ASPM, PIP4K2A, CDC123, ATP6V0D1, EEF1D, CTNNA1, DLG2, DCX, CDH13, PLCE1, CCNG1, LIMCH1, TMEM258, AK1, CENPE, TCEAL9, SRI, CDC20

Column: NIHMS608864-supplement-1.xlsx-Figure_3d-Figure_3d_Top_500_PCA_genes_explaining_variation_across_65_neural_cells_sequenced_at_low_coverage_by_HiSeq
Caption: similar across libraries, whereas empty negative control wells showed no appreciable sequence alignment (<1%) (**Supplementary Table 1**)
Genes (476): ASPM, CCDC167, ITGB3BP, KIF15, PCMT1, PCNP, HSPA1A, BUB3, ADAM9, GRIA2, RBFOX2, BSG, RTN1, FAM76A, HES1, TAGLN2, FNBP1L, SAT1, GINS1, SCG5, FRZB, EEF1E1, MND1, MRPL47, OGN, GLO1, COLGALT1, EIF4E, KLF6, PTN, IER2, TAGLN3, TTC28, ZNF195, PBK, DKK3, TSPAN3, ATRAID, ABRACL, FBXL5, GPM6A, TPI1, RAB13, CKAP2, EGR1, ZWINT, CD200, PPM1K, ZBTB18, CLU, KIF20B, UBE2E3, CD58, PGAM1, LDHA, ACP1, DLG2, RPA3, TRIM2, PSMA3, SMC2, KPNA2, KIDINS220, PIAS1, CCN1, CKS2, TOP2A, MEIS1, SETBP1, BZW2, PSME1, GPX3, EGR2, STXBP1, ABLIM1, EEF1B2, EXOSC8, FARSB, SNAP25, SLC3A2, CDKN3, ZIC2, ALDOA, PABPC1, ADGRV1, RIF1, NRXN1, DNAJB1, PJA2, NDUFA6, NFE2L2, PPP3CA, ATP6V1G2, CSDE1, SNRPN, BCAN, GAP43, NPY, PSMA1, DPY30, PSMB3, CDC42BPA, GMPS, WSB2, ESD, SPCS1, CENPF, VIM, SSU72, ATP6V1B2, SMC4, GPC3, FAM162A, CKS1B, FOS, SHTN1, NKAIN3, UTP6, NOP10, TMEM106C, GLI3, MAD2L1, BEX2, PRDX3, ATP5IF1, NDUFB4, RAP1GDS1, FAM114A1, DHRS3, RELL1, ID2, SSR2, CSRP2, CDH11, BCAT1, CCNB1, NFIB, MFAP2, ATP6V0D1, TPX2, CDO1, MDH1, SRI, COL11A1, CD63, DUSP10, TOMM5, LSM4, ZNF512, OCIAD2, GNG2, NHP2, UBL5, INSR, STMN2, ARPC3, RPS27L, KIF22, NNAT, EIF1B, ODC1, BLOC1S3, NOL4L, DDIT3, PPP2R5C, PIP4K2B, HMGB3, LDLR, SHISA2, CA12, SLITRK2, BIRC5, SPTAN1, PRKCA, CNIH4, POLR2G, CCNG1, ATOX1, FGF12, CD99, DAD1, CAMKV, PAIP2, KIF5C, DNAJC3, CDCA3, UBR7, ATP1B2, TMPO, SAMD8, SEMA3C, CALU, HOPX, RFTN2, HPF1, DDAH1, COMMD3, EIF2S1, DUSP1, EIF3E, BRK1, CLIC1, GBA1, UBE2T, TFAP2C, LIX1, PEG3, ARPC4, DLK1, MYT1L, ZNF451, FABP7, KIF23, MYO10, WDR54, FDPS, PSMC6, HSPD1, PHPT1, ANXA2, NUTF2, HAUS5, AFF3, ATP1A2, MRFAP1L1, MAPT, LDHB, CELF2, MT2A, SAE1, OAT, ILK, GSTP1, C9orf72, PRDX6, SNURF, MIS18BP1, RPS4Y1, DLGAP5, NDUFV2, PSMA2, HSPA5, SMS, SFRP1, NREP, SEC11C, CNR1, SLA, TYMS, RRM1, IRF2BP2, GINS2, NUDT19, NEDD9, SBDS, SERINC1, PDPN, INA, MTSS1, SPRY2, UBE2C, PRKAR2B, LTBP1, AK1, GMNN, SGO2, PDCD4, RNF168, SNX5, CCNL1, GGCT, MEST, ATAT1, HSPH1, SGCE, NDC80, MYL12A, CTNNA1, ZCRB1, TSPAN7, CCT8, LSM6, TPM1, PEA15, SEMA6A, CENPE, PAFAH1B3, BEX5, VDAC3, GNAZ, ANXA5, HERPUD1, EIF3M, SLC39A10, MIF, CCT5, APRT, DIPK2A, MOXD1, TMEM60, PSMA6, AASS, LIN7C, SYT1, MRPS24, TUBB4B, ARPC5, STAM2, PTPRD, CDK1, IDS, EMC4, HEPN1, KIF3C, JAM3, NEUROD6, TLK1, RUBCN, NAA15, PIMREG, CNIH1, GNG3, TIMP3, CCNB2, BTG2, BLCAP, GNG5, FBXO32, DOK5, CXADR, LSM2, HIGD2A, CADM2, ZFP36L1, LRRC7, SLC38A1, PTTG1, PRELID3B, AIF1L, IFITM3, ACTL6A, KDM1A, ITGB8, MLLT11, AURKB, PAX6, PLXNA4, TMEM258, MMS22L, C19orf53, BHLHE22, JUN, HMGB2, PDIA6, TWSG1, SVBP, KIFAP3, ENO1, ITGA2, NUF2, NME2, DBI, GPM6B, NDUFB3, FANCL, PRTFDC1, DPYSL3, MLLT3, CEP170, SLC1A3, MEF2C, CENPW, HIGD1A, CLASP2, BCL11A, PPP2R2B, C3orf70, NUSAP1, OSTC, ST6GAL2, DTYMK, TMX1, HACD3, LAMTOR5, FOSB, CBR1, DLG1, NUDCD2, ARMCX6, CIAO2A, PTPRZ1, KNSTRN, FAM110B, PON2, ETNK1, SOX9, NDUFA2, MSRA, FAM107A, SATB2, SNCA, ING4, HMGA2, PAN3, ACVR2A, RPS15A, UQCRC1, CLK1, POGLUT1, ZFP36L2, POLR2L, YBX3, GATM, SPARC, CDC20, EFNA5, SPIN1, DCX, STON2, TERF2IP, AHCY, CD24, UQCC2, SSBP1, TTC3, SOX2, ECI2, TNIK, NFIA, RASSF2, TRIM59, AKR1B1, CRMP1, CNOT6L, NDUFV1, ATP6V0B, CPE, PPFIA2, MRPS21, DCAF13, EVA1C, PSAT1, PHACTR3, NCAPG, TECR, PAICS, EEF1D, PKIA, GTF2A2, CDH13, ATP5PD, MDK, CKAP2L, STX12, TCIM, ANP32E, RDH11, BOLA3, TSPAN6, CDK5R1, SLC16A1, GRIA1, MRPL51, PMP2, BID, SELENOS, HMMR, HSPA1B, PCNA, GATAD2B, VKORC1, PLCE1, CTNND1, MN1, ARPP21, CUTA

Column: NIHMS608864-supplement-1.xlsx-Figure_3f-Unnamed_1
Caption: similar across libraries, whereas empty negative control wells showed no appreciable sequence alignment (<1%) (**Supplementary Table 1**)
Genes (476): GPM6A, GFAP, SLITRK2, GSTP1, DOK5, SEMA3C, PSAP, PCNA, DLG2, SERINC1, COX8A, BUB3, UBE2C, PSMB3, FAM162A, ARPC5, CKS2, ESD, LIMCH1, NCALD, PSMA4, GRIA1, PTPRD, RFC4, AURKB, YWHAG, MYL12B, ZIC2, CKS1B, SLC44A5, FDPS, PPT1, CERS5, KNSTRN, MLLT11, PRELID3B, GINS2, TMX1, FBXO32, BZW2, ETFB, TOP2A, PSMC6, FGF12, CUTA, DLGAP5, CDCA3, PRDX6, PDCD4, KIF15, TRIM2, TUBB4B, ARPC3, MTSS1, PHPT1, PLK1, EFNA5, DAXX, CDK1, ABLIM1, STX12, H1-2, ACVR2A, CENPE, NFIA, MRPS21, UBE2E3, SRM, GATM, EIF2S1, PSMA3, TTC3, PRDX3, PSMA6, CCNG1, WIPF3, CCNB1, NDC80, SCHIP1, DHRS3, UQCC2, UTP6, ATP6AP2, LSM3, C19orf53, PSMA2, PPP2R5C, NOL4L, CDC20, FOSB, UROD, HES1, ZNF286A, EGR1, SLA, MRPS26, HMGB2, NAE1, ATP6V1B2, MAPT, HAUS1, PAICS, PTN, REEP5, EEF1B2, CAP1, CELF2, ECH1, TPI1, ARPC4, CNR1, ATP5MC3, FOS, LIX1, CD99, PPP3CA, NUP37, STIP1, LIN7C, CAMKV, RBFOX2, ECI2, NAA15, ZNF195, CA12, TCEAL9, SYT1, DYNLL1, CLU, ZSCAN32, PTPRZ1, NPY, TMEM106C, RAP1GDS1, BCL11A, ATP1A2, BANF1, C3orf70, GMNN, ZWINT, GUK1, MDK, TPX2, SPARC, ANP32E, EEF1D, TSPAN3, SLC39A10, STAM2, ARPP21, CDC123, BEX1, JAM3, CSRP2, ETNK1, KIF20B, ATP6V0B, MAD2L1, ACP1, MOXD1, TMPO, PEA15, ZNF451, ADAM9, EZR, KIFAP3, NDUFB3, SNRPA1, KLF6, GPM6B, SHISA2, HOPX, NDUFS4, LTBP1, IRF2BP2, RPL21, SSR2, PDPN, PTTG1, MYT1L, SPRY2, MEST, ZBTB18, DDIT3, NUDCD2, ATP5IF1, ATP1B2, DEPDC1B, TUBA1C, HMMR, GABRB3, CKAP2L, CRMP1, ERH, UQCRC1, F3, CLASP2, UBE2T, DPYSL3, TUBA1B, ITGB8, NPTN, MLLT3, B2M, SPTAN1, ID2, NUSAP1, SLC25A3, PBK, MND1, OSTC, ADGRV1, NDUFB11, TRIM59, CLIP3, AK1, TCIM, CSNK1A1, FRZB, DHX15, EXOSC8, HIGD2A, KPNA2, MEF2C, SCD, RFTN2, MDP1, PSME1, MN1, COLGALT1, SEC11C, MRPS24, PIP4K2B, INA, BLCAP, TMBIM6, WSB2, CTNNA1, IFITM3, HMGA2, RRM1, DLK1, PSMA1, SLC38A1, GNAZ, LSM4, UBL5, GATAD2B, SPIN1, TOMM5, SFRP1, TTC28, DTYMK, TLK1, ASPM, SATB2, CDCA7, MLC1, AKAP12, RDH11, PLCE1, BIRC5, SNRPN, RTN1, FABP7, SBDS, DBI, CXADR, NEUROD6, CCNB2, EIF1B, PRTFDC1, TMEM60, LDHA, SLC1A3, TXNIP, SLC16A1, ILK, CDO1, PMP2, POLR2L, CCDC167, EIF3M, CLIC1, SOX9, NEDD9, BRK1, ANXA2, YWHAH, ZCRB1, VKORC1, OTX2, PGAM1, ACTL6A, UBE2D3, MIS18BP1, ZNF253, DLG1, GNG3, TWSG1, PEG3, TSPAN7, PLXNA4, CENPW, AIF1L, ATOX1, TPT1, YWHAB, TSPAN6, RAB13, FABP5, GNG5, ALDOA, GNG2, GRIA2, GAP43, CCNB1IP1, SSU72, NME1, BCAN, PCNP, KIF23, HACD3, PHACTR3, PPFIA2, ARPC2, MYL12A, DCX, PAPSS1, ADCY1, NDUFV1, RRM2B, RASSF2, EIF4E, GLO1, KIF3C, SAT1, TIMM17A, ANXA5, SEPTIN3, MIF, FAM107A, MRFAP1L1, GLUD1, LRRC7, LAMTOR5, CD24, ASNS, PCMT1, JUN, MRPL13, PPID, DKK3, FARSB, IDI1, SRR, NREP, KIDINS220, ATP6V0D1, AFF3, AKR1B1, HSPD1, ZNF512, SNCA, SMC4, NCAPG, GPC3, BLVRA, CENPF, TMEM258, PABPC1, ATAT1, ATP6V1A, SYT11, FANCD2, CDK5R1, MRPL51, ELP2, IFT81, NAV2, ODC1, CNIH1, DNAJB1, PRKAR2B, ST6GAL2, PPP2R2B, OAT, COX6B1, CDH13, STMN2, LRRC40, HSPA1B, NFIB, SCG5, TUBB2A, FAM110B, LSM5, PKIA, NNAT, NDUFA6, PAIP2, ATP1B1, KIF5C, RPS4Y1, SELENOS, VIM, SPIRE1, SRI, HSPH1, SEMA6A, HSBP1, SMS, SSBP1, CEP170, HSPA5, PPM1K, EIF3E, RPS2, ZFP36L1, DNAJC3, CD200, STON2, CCT5, VDAC3, CALU, SEC61A1, BCAT1, COMMD3, TPM1, CKAP2, BHLHE22, CACUL1, CDH11, STXBP1, CIAO2A, PIP4K2A, RPS27L, GPX3, BLOC1S3, CDKN3, CADM2, ATP5PD, SGCE, TAGLN3, H1-4, PDIA6, DYNLT2B, DUSP10, SNAP25, KIF22, DAD1, TFAP2C, COMT, CNIH4, RPS15A, ACOT7, SPCS1, ADK, STRAP, PON2, CCSER1, NDUFV2, PIAS1, DDAH1, SAE1, TAGLN2, SHTN1, NUF2, ZFX, ATP6V1G2, WDR54, CD63, ENY2, ENO1, ATP5MC2, SCG2

Column: NIHMS608864-supplement-5.xlsx-Sheet1-Unnamed_1
Caption: defining newborn and maturing neurons were strongly enriched outside of germinal zones (Fig. 3e–g, **Supplementary Table 5**)
Genes (98): MX1, CAPNS1, TMEM45A, TMEM154, DAPP1, CTCFL, PTPRF, HLTF, RAB13, MPZL2, ACYP1, KRT6A, CORO1A, S100A14, AREG, ANXA3, PTN, RHOBTB3, ZC2HC1A, SSBP2, ANXA8, CEP170, TRIM2, PPIC, CTSL, PRKCA, ATP1B1, IFI27, ATP6V1B2, IFIT1, PDLIM1, ARHGAP21, FAM110B, LGALS9, ACOT9, ARHGAP15, SDC1, LGALS3BP, ETHE1, FGFBP1, IFITM2, KRT14, NECAB1, ETNK1, SCRN1, NT5DC2, C19orf33, SFN, TSPO, PLSCR1, TFPI, MYDGF, ZNF512, DERL2, IFI6, MPP1, ARPC1B, SGK1, TFRC, PSMB9, NOL4L, PTHLH, CD33, NUPR1, DCP2, HLA-A, RIDA, ISG15, CINP, GALNT3, TYMS, SOX9, CA2, SERPINB5, TUBB3, PBX1, GAGE5, HK1, HBE1, ANXA8L1, TIA1, PYGL, GAGE12J, C9orf72, KRT5, MED8, GSTT1, KRT8, EIF1B, STARD3NL, IFI27L2, OAS1, CDC42BPA, PDIA6, ENO2, SQOR, TCAF1, SMYD3

Column: NIHMS608864-supplement-5.xlsx-Sheet1-Unnamed_5
Caption: defining newborn and maturing neurons were strongly enriched outside of germinal zones (Fig. 3e–g, **Supplementary Table 5**)
Genes (376): UAP1, DPH2, DSP, CNIH1, YPEL5, MZB1, ANXA1, TMSB10, LIMA1, CKS1B, S100A10, ANXA2, SCG3, SORT1, CRIP2, NUCB2, EIF1AY, LYAR, KRT18, PLGRKT, F3, FAH, PRTN3, FABP7, HAX1, MSN, MYH9, SERPINE1, TNFRSF12A, KRT7, ANTXR1, DLK1, FKBP9, OPTN, FXYD6, TMSB15A, SOX11, TRIB1, ASPH, ENAH, ITGB1, IFI16, CFL2, LDHA, BNIP3L, GPX8, S100A2, GNG12, SYPL1, HBG1, PPIH, LGALS3, VIM, PTRH2, DEF8, IFITM1, MPHOSPH6, CNIH4, UBE2L6, CEP15, MRPL39, C12orf57, PTGR1, ZFP36L2, MAGEA12, MT2A, SVBP, S100A16, LITAF, CD9, MYB, MAD2L1, HLA-C, NPC2, DCX, HBA2, CALR, PSG5, DCBLD2, PDE4DIP, ITGA6, ARL4A, RPS4Y1, BEX3, STRN3, THY1, TUBA1A, CNN3, PLS3, RAC2, RABAC1, CCNC, CRIM1, C12orf75, CST7, GPM6A, S100P, ZFP36L1, BTK, MPO, FXYD5, PRMT2, NFIB, CDK7, PRDX2, BLVRB, MRPL36, S100A11, CCDC28B, PTBP2, CCN2, PSMA3, MLLT11, AKR1B1, FADS1, TUBB2B, RHOXF2, HAT1, OAT, GET1, DPYSL2, LAMC1, ECI2, NREP, POLR3K, HMBS, IFITM3, FOXG1, FRMD6, SGCB, AIF1, TIMP1, RBFOX2, TMEM14A, SLC25A19, CCN1, PERP, IFT25, CTTN, CYSTM1, SAT1, PTTG1, ALDH1A2, MRPL32, STAR, P4HB, EFEMP1, GAGE2D, TCEAL9, CXADR, TPM4, MT1E, SERPINB6, ANXA5, WSB2, TIMP2, SFT2D1, COX17, BRIX1, TM4SF1, GOT2, PTPN7, APOBEC3C, PSMB8, RCN1, CDK1, MARCKS, PRKCB, MYL12A, ATP6V0E1, CTSG, CSAG1, SLC2A3, MEF2C, UBE2T, IAH1, CDKN3, CCNB2, TUBB2A, GLRX3, HCLS1, DECR1, DKK3, UFD1, PLAUR, RIN2, DPYSL3, S100A13, FN1, CKAP4, TAX1BP3, MYL4, CDC45, SRGN, SH3BGRL, RFESD, PEA15, RTN1, NUDT5, KLF6, PUM3, FAM117B, TGFBI, FSTL1, DNAJC12, ARID5B, TUBA4A, LCP1, POP5, MARCKSL1, TAGLN, PFN2, NTMT1, MGST1, CD53, TUBB6, ACSM3, SPARC, MEA1, PSME2, MT1X, GTSF1, RHAG, SLC5A6, PLAU, MRPL50, SH3RF1, FOS, UCP2, VAMP3, WNT5A, TSPAN6, ADAM9, SGCE, STMN2, GAGE6, DYNLT1, NMU, NFE2, EGR1, HLA-B, MFAP2, TMED3, MAP1B, TNFRSF11B, CSTB, AGTRAP, PRAME, APRT, VAMP8, MYOF, NHSL1, TP53, CDH2, TMEM98, S100A6, GAGE4, MS4A3, MAP2, PRSS23, PTPN6, ARHGDIB, MGLL, TUBG1, LGALS1, RND3, CKB, NUP37, CAV1, KRT17, LAT2, NT5E, GATA1, CD52, CSRP2, C1orf198, TPM2, PLAC8, TAGLN2, PPIAL4A, SFRP1, MYC, HBA1, GPX1, CALD1, MAPRE2, ABRACL, PALLD, RHOC, OCIAD2, TCF4, APOC1, CD44, HBG2, BOLA3, FNBP1L, GMFG, RUFY3, NRP1, CDA, AXL, CLIC1, SDC4, PLP2, CCNB1, DNMT3A, PRKAR2B, NNAT, PTPRZ1, SDHB, VCAN, FHL2, COTL1, TRAP1, TIMP3, TK1, CSTA, GPM6B, IGFBP3, LIMCH1, TFAP2C, TSC22D1, MNDA, CASP4, B2M, ARRDC3, BEX4, CRMP1, TUBB4B, EEF1E1, REXO2, SOX4, NIT2, PRNP, TPM1, MYO1B, SEMA3C, TCEAL4, EMP1, ANAPC15, PAFAH1B3, SLC43A3, TENT5A, MDK, MAGED1, IL2RG, BEX2, PTPRS, MAGED2, LAPTM5, PDGFC, NCF4, PPP3CA, H2BC12, CAST, PRG2, ELL2, THBS1, UCHL1, UROD, GNG11, CAMK2N1, SERPINE2, MRPS9, DKK1, VPS25, SDHD, ETV6, TWF1, PHLDA1, DDAH1, GSTO1, MYH10, CAMK2D, B4GALT1, AKAP12

Column: NIHMS608864-supplement-5.xlsx-Sheet1-Unnamed_11
Caption: defining newborn and maturing neurons were strongly enriched outside of germinal zones (Fig. 3e–g, **Supplementary Table 5**)
Genes (105): CIAO2A, TMEM14C, HIF1A, GNG10, MBNL1, GREM1, H3-5, FBL, LUM, OSTC, CABP4, FAM114A1, MYADM, HM13, TUBA1C, RNASE2, PRDX4, CAPN2, NOP10, ING3, DSTN, ATIC, EMP2, RELL1, ZIC2, METTL5, FAM111A, LOX, ATF4, DST, MMP2, ATP6V1D, LYST, VPS4B, GLIPR1, CDC123, EBNA1BP2, QPCTL, CRYAB, MPV17, CMC2, UCHL3, NXN, CENPW, HSH2D, BUD23, VKORC1, CCDC80, TUFT1, TM7SF3, ATP6V1E1, POLR2L, PSMC6, XAF1, LRRFIP1, TXNL4A, PLSCR3, PCMT1, CCNG1, MTCH2, STIP1, RFC4, C19orf53, SDCBP, FCAR, EHD2, EXOSC9, ALCAM, POLR1E, IP6K2, EIF3B, GPX4, GABARAP, HSP90B1, RGMB, NME1-NME2, GMNN, EPCAM, SEC13, ZWINT, PPIB, ID3, ITGA4, MCM7, GAGE2C, IL6ST, TAF7, REEP3, IL6R, NQO1, DCN, MRPS15, DNAJC15, LLPH, GAGE12F, CD99, XBP1, UGP2, PON2, CHMP2B, BIRC5, COL1A2, ANKRD18A, ANPEP, NOP16
